Paper: PMC7640953
Gene lists read by software from the paper's tables and supplementary files (Rummagene). Names were converted to human gene symbols, whatever the organism studied; row order is not kept.

Column: pr0c00365_si_002.xlsx-Volcano_COVID_vs--Gene; pr0c00365_si_002.xlsx-Correlates_to_Clinical-Unnamed_0; pr0c00365_si_002.xlsx-Correlates_to_Clinical-Unnamed_3; pr0c00365_si_002.xlsx-Correlates_to_Clinical-Unnamed_6; pr0c00365_si_002.xlsx-Correlates_to_Clinical-Unnamed_9; and 6 more
Genes (373): A1BG, A2M, ABCF1, ACP3, ACTC1, ADCY9, ADIPOQ, AFM, AGT, AHSG, AKAP9, ALB, ALCAM, ALDOA, ALDOB, AMBP, ANG, APCS, APMAP, APOA1, APOA2, APOA4, APOB, APOC1, APOC2, APOC3, APOC4, APOD, APOE, APOF, APOH, APOL1, APOM, ASH1L, ATRN, AZGP1, B2M, BCHE, BLVRB, BPGM, C1QA, C1QB, C1QC, C1R, C1RL, C1S, C2, C3, C4A, C4B, C4BPA, C4BPB, C5, C6, C7, C8A, C8B, C8G, C9, CA1, CA2, CA3, CALR, CAMP, CAT, CCDC144A, CCDC7, CCDC88A, CCL14, CCSER1, CD14, CD163, CD5L, CDHR2, CETP, CFB, CFD, CFH, CFHR1, CFHR2, CFHR4, CFHR5, CFI, CFL1, CFP, CHI3L1, CKM, CLEC3B, CLU, CNDP1, COL12A1, COL18A1, COL27A1, COL6A1, COL6A3, COLEC11, COMP, CORO1A, CP, CPA1, CPB2, CPN1, CPN2, CRISP3, CRP, CSF1R, CSH1, CSH2, CST3, CTRB2, CTSD, CTSG, CYB5R4, DBH, DDT, DEFA1, DEFA3, DNM1, DST, DYNC1H1, ECM1, EFEMP1, EIF5B, ELANE, ENO1, ENPP2, EXOC4, EZR, F10, F12, F13A1, F13B, F2, F5, F7, F9, FBLN1, FCGBP, FCN2, FCN3, FETUB, FGA, FGB, FGG, FGL1, FN1, FTL, GAPDH, GC, GGH, GP1BA, GP5, GPI, GPLD1, GPX3, GSN, H2AC11, H2AC12, H2AC14, H2AC18, H2AC20, H2AC25, H2AC4, H2AC6, H2AC7, H2AJ, H2BC12, H2BC12L, H2BC13, H2BC14, H2BC15, H2BC18, H2BC4, H2BC5, H2BC9, H4C1, HABP2, HBA1, HBB, HBD, HBG1, HBG2, HELZ, HERC2, HGFAC, HP, HPR, HPX, HRG, HSP90AA1, HSP90B1, HSPA5, HSPA8, HSPG2, ICAM1, IFT81, IGFALS, IGFBP1, IGFBP2, IGFBP3, IGLL1, IL33R, IL6ST, ITIH1, ITIH2, ITIH3, ITIH4, JCHAIN, KCNMA1, KLKB1, KNG1, KRT1, KRT10, KRT14, KRT16, KRT2, KRT5, KRT9, LANCL2, LBP, LCAT, LCN1, LCN2, LCP1, LDHA, LDHB, LGALS1, LGALS3BP, LMAN2, LOC102723407, LOC102724971, LPA, LRG1, LRP1, LRRIQ4, LTA4H, LTF, LUM, LYZ, MAGEB1, MAN1A1, MASP1, MASP2, MB, MBL2, MFAP4, MINPP1, MMP9, MMRN1, MPO, MRC1, MSN, MST1, MYH9, MYL1, MYL11, MYO6, NEB, NFE2L1, NID1, NINL, NRAP, NRP1, OAF, ORM1, ORM2, PARP9, PCK1, PCOLCE, PCYOX1, PF4, PFN1, PGD, PGLYRP2, PIGR, PITPNM2, PKM, PLA2G7, PLG, PLTP, PLXDC2, PON1, POSTN, PPBP, PPIA, PRDX2, PRDX6, PRG2, PRG4, PROC, PROCR, PROS1, PROZ, PRSS3, PRTN3, PSG2, PSG4, PSG9, PSMA3, PSMA4, PSMA5, PSMA6, PSMB1, PSRC1, PTGDS, PTPRF, PTX3, PZP, QSOX1, RARRES2, RBP4, RDX, REG1A, REG1B, REG3A, RNASE1, RYR1, S100A12, S100A8, S100A9, SAA1, SAA2, SAA4, SAR1A, SELENOP, SELL, SERPINA1, SERPINA10, SERPINA3, SERPINA4, SERPINA5, SERPINA6, SERPINA7, SERPINB1, SERPINC1, SERPIND1, SERPINE1, SERPINF1, SERPINF2, SERPING1, SFTPB, SHBG, SLC4A1, SLK, SON, SPTBN2, SRRM1, STOM, SVEP1, TALDO1, TF, TFPI, TFRC, TGFBI, THBS1, TIMP1, TKT, TNC, TNXB, TPI1, TTR, UBAP2L, VASN, VCAM1, VCAN, VCL, VNN1, VSIG4, VTN, VWF, WIZ, YWHAZ, ZNF518A

Column: pr0c00365_si_002.xlsx-Loading_Weights_PLS-DA-Unnamed_0
Genes (369): A1BG, A2M, ABCF1, ACP3, ACTC1, ADCY9, ADIPOQ, AFM, AGT, AHSG, AKAP9, ALB, ALCAM, ALDOA, ALDOB, AMBP, ANG, APCS, APMAP, APOA1, APOA2, APOA4, APOB, APOC1, APOC2, APOC3, APOC4, APOD, APOE, APOF, APOH, APOL1, APOM, ASH1L, ATRN, AZGP1, B2M, BCHE, BLVRB, BPGM, C1QA, C1QB, C1QC, C1R, C1RL, C1S, C2, C3, C4A, C4B, C4BPA, C4BPB, C5, C6, C7, C8A, C8B, C8G, C9, CA1, CA2, CA3, CALR, CAMP, CAT, CCDC144A, CCDC7, CCDC88A, CCL14, CCSER1, CD14, CD163, CD5L, CDHR2, CETP, CFB, CFD, CFH, CFHR1, CFHR2, CFHR4, CFHR5, CFI, CFL1, CFP, CHI3L1, CKM, CLEC3B, CLU, CNDP1, COL12A1, COL18A1, COL27A1, COL6A1, COL6A3, COLEC11, COMP, CORO1A, CP, CPA1, CPB2, CPN1, CPN2, CRISP3, CRP, CSF1R, CSH1, CSH2, CST3, CTRB2, CTSD, CTSG, CYB5R4, DBH, DDT, DEFA1, DEFA3, DNM1, DST, DYNC1H1, ECM1, EFEMP1, EIF5B, ELANE, ENO1, ENPP2, EXOC4, F10, F12, F13A1, F13B, F2, F5, F7, F9, FBLN1, FCGBP, FCN2, FCN3, FETUB, FGA, FGB, FGG, FGL1, FN1, FTL, GAPDH, GC, GGH, GP1BA, GP5, GPI, GPLD1, GPX3, GSN, H2AC11, H2AC12, H2AC14, H2AC18, H2AC20, H2AC25, H2AC4, H2AC6, H2AC7, H2AJ, H2BC12, H2BC12L, H2BC13, H2BC14, H2BC15, H2BC18, H2BC4, H2BC5, H2BC9, H4C1, HABP2, HBA1, HBB, HBD, HBG1, HBG2, HELZ, HERC2, HGFAC, HP, HPR, HPX, HRG, HSP90AA1, HSP90B1, HSPA5, HSPA8, HSPG2, ICAM1, IFT81, IGFALS, IGFBP1, IGFBP2, IGFBP3, IGLL1, IL33R, IL6ST, ITIH1, ITIH2, ITIH3, ITIH4, JCHAIN, KCNMA1, KLKB1, KNG1, KRT1, KRT10, KRT14, KRT16, KRT2, KRT5, KRT9, LANCL2, LBP, LCAT, LCN1, LCN2, LCP1, LDHA, LDHB, LGALS1, LGALS3BP, LMAN2, LOC102723407, LOC102724971, LPA, LRG1, LRP1, LRRIQ4, LTA4H, LTF, LUM, LYZ, MAGEB1, MAN1A1, MASP1, MASP2, MB, MBL2, MFAP4, MINPP1, MMP9, MMRN1, MPO, MRC1, MSN, MST1, MYH9, MYL1, MYL11, MYO6, NEB, NFE2L1, NID1, NINL, NRAP, NRP1, OAF, ORM1, ORM2, PARP9, PCK1, PCOLCE, PCYOX1, PF4, PFN1, PGD, PGLYRP2, PIGR, PITPNM2, PKM, PLA2G7, PLG, PLTP, PLXDC2, PON1, PPBP, PPIA, PRDX2, PRDX6, PRG2, PRG4, PROC, PROCR, PROS1, PROZ, PRSS3, PRTN3, PSG2, PSG4, PSG9, PSMA3, PSMA4, PSMA5, PSMA6, PSMB1, PSRC1, PTGDS, PTPRF, PTX3, PZP, QSOX1, RARRES2, RBP4, REG1A, REG1B, REG3A, RNASE1, RYR1, S100A8, S100A9, SAA1, SAA2, SAA4, SAR1A, SELENOP, SELL, SERPINA1, SERPINA10, SERPINA3, SERPINA4, SERPINA5, SERPINA6, SERPINA7, SERPINB1, SERPINC1, SERPIND1, SERPINE1, SERPINF1, SERPINF2, SERPING1, SFTPB, SHBG, SLC4A1, SLK, SON, SPTBN2, SRRM1, STOM, SVEP1, TALDO1, TF, TFPI, TFRC, TGFBI, THBS1, TIMP1, TKT, TNC, TNXB, TPI1, TTR, UBAP2L, VASN, VCAM1, VCAN, VCL, VNN1, VSIG4, VTN, VWF, WIZ, YWHAZ, ZNF518A

Column: pr0c00365_si_002.xlsx-ANOVA-Unnamed_0
Genes (117): A2M, ABCF1, ACP3, ADCY9, AHSG, ALB, ANG, APOA1, APOA4, APOH, APOL1, APOM, ASH1L, B2M, C1R, C1S, C3, C5, C8B, C9, CD14, CDHR2, CETP, CFB, CFP, CLEC3B, CLU, CNDP1, COL12A1, CPN1, CRISP3, CRP, CST3, DEFA1, DEFA3, EIF5B, F12, F13B, F7, F9, FCN2, FCN3, FGA, FN1, GC, GGH, GPLD1, GPX3, GSN, HERC2, HPX, HRG, IFT81, IGFALS, IGFBP3, IL33R, ITIH1, ITIH2, ITIH3, ITIH4, KLKB1, LANCL2, LBP, LCAT, LOC102723407, LRG1, LRP1, LTF, LYZ, MASP2, MBL2, NEB, NRAP, ORM1, PARP9, PCOLCE, PF4, PGLYRP2, PITPNM2, PLG, PLTP, PON1, PPBP, PROZ, PSRC1, PTPRF, RARRES2, RBP4, RNASE1, S100A8, S100A9, SAA1, SAA2, SAA4, SAR1A, SELENOP, SERPINA1, SERPINA3, SERPINA4, SERPINA5, SERPINA6, SERPINA7, SERPINC1, SERPIND1, SERPINF1, SERPING1, SFTPB, SLK, SON, TF, TGFBI, THBS1, TIMP1, TTR, VSIG4, VTN, VWF
